Paper: PMC5994059
Source: Rummagene, which extracts columns of genes from supplementary tables. Genes are given as human symbols even where the study used another organism, and not in the table's order.

Column: 12866_2018_1187_MOESM1_ESM.xlsx-Additional_file_1-Unnamed_4
Caption: The mRNA expression profile datasets GSE3397 (Additional file **1**)  The GSE3397 mRNA expression profile dataset. 2033 DEGs between normal and infected airway epithelial cells were identified. (XLSX 158 kb)
Genes (1645): AAMDC, AARS1, AASS, ABCA4, ABCC4, ABITRAM, ABTB1, ACOXL, ACTMAP, ACTR3B, ACTR8, ADAM22, ADAM23, ADAMTS7, ADCY1, ADGRB1, ADGRG3, ADGRL4, ADRB1, AEBP2, AFF3, AFF4, AFG1L, AFM, AGAP6, AGAP9, AGBL3, AGO3, AGTR2, AHCTF1, AHNAK, AIRIM, AK9, AKAP14, AKAP19, AKNA, AKNAD1, AKR1E2, ALKAL2, ALKBH4, ALOXE3, ALPK1, ALPK2, ALPK3, ALS2, AMZ1, ANGPT2, ANKFY1, ANKMY1, ANKRD13A, ANKRD30B, ANKRD31, ANKRD36B, ANKRD45, ANKRD46, ANKRD50, ANO2, AP1G1, AP1G2, AP4B1, AP4S1, APCDD1L, API5, APOC1, AQR, ARFGEF3, ARG1, ARHGAP1, ARHGAP17, ARHGAP24, ARHGAP26, ARHGAP28, ARHGAP29, ARHGAP32, ARHGAP44, ARHGAP5, ARHGDIG, ARHGEF15, ARID2, ARIH2, ARK2N, ARL10, ARL11, ARL3, ARL4A, ARL4C, ARL8A, ARMC3, ARMC8, ARMCX4, ARMH1, ARPC5L, ART3, ARV1, ASAH2B, ASB12, ASH1L, ASIC1, ASNSD1, ASPHD2, ASPN, ASPNAT, ASXL2, ATAD2B, ATF4, ATF7, ATG16L1, ATOH8, ATP11C, ATP13A3, ATP13A4, ATP2A2, ATP6V0A1, ATP6V0A2, ATP6V0D2, ATP8A1, ATPSCKMT, ATXN1, AUH, AVIL, AVL9, AXDND1, B3GALNT1, B3GALNT2, B3GALT2, B3GNT5, B3GNT7, BACH2, BAG5, BANP, BBS9, BCAS4, BCL2L1, BCL2L14, BCL6, BCLAF1, BCOR, BEND4, BET1L, BHLHE40, BHLHE41, BIRC3, BIVM, BMP1, BMPER, BMPR1B, BPNT1, BPTF, BRCC3, BRD10, BRI3, BRSK2, BTBD7, BTG3, BTN2A1, BTN2A2, BTN3A1, BTNL2, BTNL9, BUB1, C11orf87, C12orf42, C16orf95, C1QTNF2, C1QTNF4, C1QTNF7, C22orf31, C2orf68, C2orf69, C2orf92, C3AR1, C5orf24, C6orf120, C8orf76, CABP2, CABP4, CACTIN, CACUL1, CADM3, CADPS, CAGE1, CALM1, CALY, CAMK2G, CAMSAP1, CAMSAP3, CARS2, CASD1, CASP2, CASP4, CASP8, CATSPERB, CATSPERT, CAVIN2, CAVIN4, CBFA2T2, CBLL1, CCDC125, CCDC127, CCDC136, CCDC152, CCDC177, CCDC18, CCDC191, CCDC196, CCDC34, CCDC47, CCDC80, CCDC82, CCL16, CCL17, CCL5, CCND3, CCNJ, CD3E, CD6, CD79B, CDC23, CDC42EP2, CDC42SE1, CDH26, CDHR3, CDK12, CDK2, CDK5RAP2, CDKAL1, CDRT15, CEACAM7, CECR2, CELF4, CELF5, CEMIP2, CENPC, CEP104, CEP89, CES3, CFAP299, CFAP410, CFAP91, CFAP95, CFAP99, CFB, CFL2, CHAD, CHAMP1, CHCHD7, CHD1, CHGA, CHRM3, CHRNA1, CHRNA4, CHST15, CHST5, CHTOP, CIC, CIMIP2A, CIMIP4, CINP, CIRSR, CLASP2, CLCN7, CLEC11A, CLEC1B, CLEC2D, CLEC2L, CLEC3A, CLEC7A, CLIC5, CLNK, CLP1, CLPS, CLU, CLVS1, CMBL, CMTR2, CNOT2, CNTF, CNTN1, CNTROB, COA1, COG2, COL14A1, COL4A3, COL4A4, COL4A6, COMMD7, COX11, COX18, COX20, COX4I1, CPA1, CPSF1, CPXCR1, CR2, CREB1, CREB3L1, CREBRF, CRIPT, CRTC1, CRY1, CSF1, CSF1R, CSF2, CSF3, CSNK1A1, CSNK2A2, CSPP1, CST11, CST3, CST5, CTDSPL, CTR9, CTSC, CTSS, CTTN, CUL2, CUL3, CUL7, CUL9, CWF19L2, CXCL5, CXCL8, CXCR2, CYB5A, CYP2A6, CYP3A4, CYP3A43, CYP4F3, CYP4F8, CYP4V2, CYP8B1, CYTH2, CYTL1, DAB2, DAP3, DBF4, DBR1, DCAF8, DCHS1, DCLK1, DCN, DCUN1D1, DDB2, DDIT3, DDIT4, DDR2, DDX17, DDX31, DDX3X, DDX3Y, DDX50, DEAF1, DENND4A, DERL1, DERL3, DEUP1, DGAT1, DHRS7, DIAPH2, DICER1, DIDO1, DLG2, DLGAP1, DLL4, DNAAF8, DNAH10, DNAH17, DNAH9, DNAI4, DNAJC1, DNAJC19, DNAJC2, DNAJC21, DNAJC4, DNM2, DOLK, DPP7, DPPA4, DPPA5, DPT, DRC10, DRD2, DRICH1, DSCAML1, DST, DSTN, DSTYK, DTNA, DUSP10, DUSP2, DYNC2I1, DYRK1A, DYRK2, EBF2, ECSIT, EDA, EEF1A2, EEF1AKMT2, EFNA4, EIF1AD, EIF3F, EIF3J, EIF3M, EIF4B, EIF4EBP1, EIF4EBP2, EIF5, ELAC1, ELAPOR2, ELAVL4, ELOA, ELP2, EMID1, EMP1, EMX2, ENAM, EP400, EPAS1, EPC1, EPHA4, EPHA5, EPHA7, EPM2AIP1, EPO, ERC2, ERCC8, EREG, ERF, ERG, ERP29, ESR1, ESS2, ETNK1, ETS2, ETV3, EVC2, EVL, EVX1, EXOSC3, EXOSC6, EXTL3, EZH1, F13A1, F2, FAAP20, FABP4, FABP6, FABP7, FAIM, FAM110B, FAM120A, FAM131A, FAM13B, FAM13C, FAM161B, FAM167B, FAM178B, FAM181B, FAM216B, FAM234B, FAM76B, FANCB, FANCE, FAR1, FARP2, FASTKD3, FASTKD5, FBLN5, FBRS, FBXL19, FBXO22, FBXO28, FBXO3, FBXO30, FBXO9, FCER1A, FCHSD2, FCRL4, FDFT1, FECH, FERMT3, FETUB, FGA, FGD2, FGD6, FGF1, FGF9, FGFR1, FGFR4, FHIP2A, FKBPL, FLCN, FLT1, FMNL2, FNBP1, FOS, FOSL2, FOXC1, FOXE1, FOXK1, FOXN3, FOXO1, FOXRED2, FRMD5, FRMPD4, FSD1L, FTH1, FTL, FUNDC2, FUS, FUT4, FXR1, FXYD2, FXYD7, FZD4, G3BP1, G3BP2, GAB1, GABRB2, GABRD, GADD45A, GADD45B, GALK1, GALM, GALNT16, GATA2, GATM, GBP5, GDE1, GDF10, GDPD1, GDPD5, GEN1, GIGYF2, GIMAP1, GIT2, GK, GLDN, GLI3, GLTPD2, GMEB1, GMFB, GMFG, GNA13, GNAS, GNG7, GNMT, GOLGA7B, GOLPH3L, GON7, GOPC, GOSR2, GPAM, GPATCH2, GPATCH2L, GPATCH4, GPER1, GPIHBP1, GPR37, GPRC5B, GPRIN1, GPRIN3, GRIA4, GRIK1, GRIK2, GRIK5, GRIN2A, GRIN2C, GRIN2D, GSDMB, GSK3B, GSN, GTPBP2, GTPBP4, GTPBP8, GUCA1C, GUCA2A, GXYLT1, H3C6, HAP1, HAS1, HAUS2, HBP1, HBZ, HCFC1, HCK, HCRTR1, HDAC11, HDAC9, HECW1, HELZ2, HENMT1, HEXIM1, HGD, HIGD2A, HINT3, HIPK2, HK1, HK2, HMCN2, HMGA2, HMGCLL1, HNRNPA1, HNRNPDL, HNRNPH3, HNRNPM, HOMER1, HOMEZ, HOXA10, HOXA3, HOXB13, HPS1, HPS6, HS1BP3, HS6ST3, HSD11B2, HSPBAP1, HSPH1, HTN3, HTR1E, HTR2A, HYCC1, HYCC2, ID4, IFI44L, IFIT1, IFIT5, IFNA4, IFNAR1, IGF1, IGFBP5, IGSF1, IGSF9B, IKZF3, IL12RB1, IL17RA, IL1R1, IL2, IL21R, IL37, IL40, IL6ST, IL9, ILDR2, IMPG1, IMPG2, INIP, INPP5D, INPP5K, INTS11, INTS15, INTS3, INTS6, IQCH, IREB2, IRF2, IRGQ, ISCA1, ISX, ITGA1, ITGA9, ITGAL, ITGB2, ITGB3, ITGB5, ITK, ITM2C, ITPR1, ITSN1, IWS1, IZUMO4, JADE2, JDP2, JHY, JMJD6, JRK, JRKL, KANSL1L, KANSL2, KAT6B, KBTBD6, KBTBD7, KBTBD8, KCNA1, KCNA7, KCND3, KCNG3, KCNJ15, KCNJ2, KCNJ8, KCNK1, KCNK15, KCNMB3, KCNV2, KCTD10, KCTD20, KDM4C, KDR, KHDC1, KHDC1L, KIAA0040, KIAA0753, KIAA1755, KIF13A, KLC4, KLF14, KLF4, KLF9, KLHDC8A, KLHL18, KLHL20, KLHL35, KLHL9, KMT2A, KNOP1, KRIT1, KRT31, KRT40, KRT73, KRT85, KRTAP4-4, L3MBTL1, LAMA1, LARP4, LARP4B, LARP6, LARP7, LCK, LCMT2, LDB3, LEKR1, LGSN, LHX1, LILRA5, LIMS1, LINS1, LLPH, LMAN1L, LMBRD2, LMO4, LMO7, LPAR4, LRCH3, LRCH4, LRFN1, LRP12, LRRC1, LRRC19, LRRC27, LRRC38, LRRC43, LRRC58, LRRC69, LRRN3, LSAMP, LTB4R2, LUC7L3, LYVE1, M1AP, MAB21L2, MAB21L3, MAD2L1BP, MAF, MAGEB6, MAGEE1, MAGEL2, MALSU1, MAN1A2, MAN2A2, MAN2B2, MAP2K6, MAP2K7, MAP3K12, MAP3K13, MAP3K19, MAP3K2, MAP3K20, MAP4, MAP4K1, MAP4K2, MAPK3, MAPK8IP2, MAPRE3, MAPT, MAX, MBD3L1, MBD4, MCCC1, MCF2L, ME3, MED17, MED31, MEGF10, METAP2, METTL14, METTL15, METTL18, METTL26, METTL6, MEX3C, MFAP3, MGAT3, MIB2, MICU1, MIER2, MIER3, MINDY3, MIOS, MIS18BP1, MKRN1, MMP11, MMP12, MMP24, MMP24OS, MOB1B, MOG, MOGAT2, MON2, MPHOSPH8, MPP2, MPPED2, MRC2, MROH2A, MROH9, MRPL20, MRPL50, MRPS14, MRPS18C, MRPS25, MRPS26, MS4A12, MSR1, MTA3, MTAP, MTERF2, MTF2, MTFR2, MTG2, MTHFD2L, MTMR11, MTMR9, MTR, MTUS1, MTUS2, MUC13, MUC20, MUC3A, MUC4, MUCL3, MUSK, MVB12A, MVK, MYEF2, MYH4, MYH6, MYL2, MYL3, MYORG, MZF1, MZT2B, N4BP2, NAA16, NAA40, NACC2, NADK2, NAIP, NALCN, NAP1L4, NAP1L5, NASP, NAT1, NAV1, NAV3, NCAM2, NCDN, NCKAP5L, NCOA5, NECTIN1, NEDD4, NEDD4L, NEGR1, NEK11, NEK5, NEK6, NEK9, NEU3, NF1, NF2, NFAM1, NFASC, NFIL3, NFKBIA, NFKBID, NFKBIL1, NFRKB, NFYC, NIN, NIP7, NIPSNAP3B, NKAIN4, NKX2-5, NKX3-2, NLRP7, NOC2L, NOL3, NOL7, NOL8, NOL9, NOTCH1, NOTCH4, NOVA2, NPPB, NPR1, NPR3, NPTX1, NR1I3, NR2F6, NR4A1, NR4A2, NRCAM, NRIP1, NRXN2, NSD1, NSUN3, NSUN7, NUDT12, NUDT14, NUDT4, NUFIP2, NUMA1, NUP50, NUPR1, NUS1, NXPE1, NYX, OCLN, ODF2L, OOEP, OPALIN, OPRM1, OR10D3, OR1C1, OR1J2, OR2F2, OR5V1, OSBPL11, OSMR, OTUB2, OTUD1, OTUD6B, OVOL2, OXR1, P2RX2, PABIR1, PAFAH1B1, PAICS, PALM2AKAP2, PANK3, PAOX, PAPPA, PAPPA2, PARD3B, PARD6B, PARVA, PASK, PATE1, PAX3, PAXBP1, PBRM1, PCCB, PCDH7, PCDH9, PCK1, PCK2, PCNT, PCSK6, PCYOX1, PDCD7, PDE11A, PDE12, PDGFRA, PDLIM7, PDP2, PDZK1, PDZRN3, PEBP4, PF4V1, PGBD2, PGC, PGGT1B, PGP, PHC3, PHF10, PHF21A, PHF8, PHLDB2, PHTF2, PID1, PIERCE1, PIGG, PIK3C2A, PIK3C3, PIK3R5, PIP4K2B, PITX3, PKD2, PKD2L1, PKDCC, PKHD1L1, PLA2G2F, PLA2R1, PLAA, PLAC9, PLAGL2, PLBD2, PLCB1, PLCH1, PLEK, PLEKHG7, PLEKHM1, PLN, PLXNA2, PLXNA4, PM20D2, PML, PMP22, PNISR, PNN, PNO1, PNP, PODN, POF1B, POGK, POLB, POLL, POLR1B, POLR1G, POLR2B, POLR2D, POP1, POU2AF3, POU3F1, POU4F3, PPEF1, PPIA, PPIL2, PPIL6, PPP1R15A, PPP1R3B, PPP2CA, PPP2R2C, PPP3CC, PPP4R3B, PRCP, PRDM10, PRDM15, PRDM2, PRDM6, PREPL, PREX2, PRKAA1, PRKAR1A, PRKCE, PRKD2, PRKDC, PRMT2, PRMT2IP, PRPF38B, PRPF40A, PRR14L, PRR7, PRSS58, PTCH1, PTCHD4, PTEN, PTGER3, PTK7, PTP4A2, PTPN1, PTPN22, PTPN23, PTPRE, PTPRG, PTRH2, PWWP2A, PXK, QKI, QNG1, QSER1, QTRT2, R3HDM2, RAB35, RAB37, RAB39B, RAB3A, RAB3C, RABGGTB, RADX, RAI1, RALBP1, RANBP17, RANBP2, RANBP6, RAP2A, RAPGEF2, RAPGEF5, RARA, RASA2, RASEF, RASL11B, RASSF4, RASSF6, RBAK, RBM10, RBM12, RBM12B, RBM26, RBM33, RBM48, RBM5, RBMXL1, RBP3, RC3H1, RCBTB2, RCC1L, RCHY1, RCN3, RCOR2, RDH11, RECQL5, RERG, RETN, RFNG, RFX1, RFX3, RFX5, RGL3, RGR, RGS11, RGS4, RHOU, RIBC1, RIMBP2, RIN1, RIN3, RIOX1, RIPK1, RLN2, RMDN2, RNASE1, RNASEH1, RND3, RNF17, RNF187, RNF213, RNF25, RNF31, RNF34, RNF39, RNFT1, RO60, ROBO4, ROCK1, ROPN1L, RORA, RPL37A, RPP14, RPRD1B, RPS29, RTN1, RUFY1, RUNDC1, RUNX2, RWDD1, RWDD3, RXRA, RYBP, RYR2, S100A10, S100A3, S100PBP, SACS, SAFB2, SAGE1, SALL4, SAMD4B, SAMHD1, SARDH, SAXO2, SCAMP2, SCARA5, SCEL, SCIN, SCN2B, SCN8A, SCNN1D, SCNN1G, SDE2, SDK2, SEC14L4, SEC23IP, SEC24D, SECISBP2L, SEPSECS, SERP2, SERPINA1, SERPINB8, SESN2, SETD3, SETD7, SETDB2, SEZ6L2, SFT2D2, SFTPD, SGCD, SGK1, SHC4, SHISA6, SHLD1, SHOC1, SHROOM4, SIAH1, SIK1, SIK3, SIKE1, SIN3A, SIPA1L2, SIRAL1, SIRPB1, SIRT5, SIT1, SKP2, SLC10A2, SLC13A3, SLC16A6, SLC24A1, SLC25A27, SLC25A32, SLC25A41, SLC25A53, SLC26A1, SLC26A2, SLC27A2, SLC29A2, SLC2A3, SLC30A6, SLC30A7, SLC35D1, SLC35D2, SLC35G2, SLC36A1, SLC38A4, SLC38A7, SLC39A2, SLC3A2, SLC5A7, SLC6A2, SLC6A20, SLC6A4, SLC7A6, SLC8A1, SLC8A3, SLC9A1, SLC9A2, SLC9A3, SLC9A8, SLCO1B3, SLCO5A1, SLFN12, SLIT3, SLITRK3, SLMAP, SMC5, SMIM7, SMKR1, SMPD3, SMURF2, SMYD4, SNAI2, SNAPC4, SNCG, SNRK, SNTB2, SNW1, SNX19, SNX21, SNX24, SNX25, SNX4, SOAT1, SOCS4, SOCS5, SON, SOX1, SOX7, SP110, SPAG1, SPAG7, SPATA19, SPATA2, SPATA31E1, SPATA46, SPECC1, SPECC1L, SPICE1, SPINK13, SPIRE2, SPMIP5, SPO11, SPOUT1, SPPL2A, SPRN, SPRYD7, SPSB3, SPZ1, SQSTM1, SREK1IP1, SRGAP3, SRRM3, SRSF1, SRSF3, SRSF4, SRSF6, SRSF8, SS18, SS18L1, SS18L2, SSR3, SSTR4, ST3GAL3, ST3GAL6, ST6GAL1, ST8SIA2, ST8SIA4, STC2, STXBP4, STYX, SULT1E1, SUN3, SUN5, SUOX, SUPT16H, SUPT20H, SUSD2, SV2B, SVIL, SYNCRIP, SYNJ1, SYNPO2, SYNRG, SYT9, SYTL3, SZT2, TAAR2, TAAR5, TACR3, TAF10, TAF11, TAF1B, TANGO2, TAOK2, TARS1, TAS2R14, TAS2R38, TAS2R9, TASOR2, TATDN3, TBC1D24, TBC1D30, TBC1D32, TBC1D9, TBKBP1, TBX22, TCEAL1, TCF3, TCHH, TCOF1, TCP11L2, TDG, TEK, TENM3, TENT5C, TEP1, TERF2, TERT, TEX11, TEX15, TF, TFAM, TFAP2A, TFAP2C, TFAP2E, TFDP2, TFR2, TFRC, TGDS, TGM7, THEMIS2, THNSL1, THRA, THSD4, TIA1, TIGAR, TIMM10B, TJP2, TLK2, TLL2, TLNRD1, TLR4, TMC8, TMCO5A, TMED10, TMEM106A, TMEM132E, TMEM151A, TMEM165, TMEM17, TMEM234, TMEM239, TMEM255A, TMEM33, TMEM63B, TMEM68, TMEM70, TMPRSS3, TMPRSS6, TNFAIP3, TNFAIP8, TNFRSF10A, TNFRSF10D, TNFRSF11B, TNFRSF17, TNP1, TNRC6A, TNRC6B, TOM1, TOPORS, TOR1AIP2, TOX3, TOX4, TP53I11, TP53RK, TPCN1, TPGS1, TPM3, TPPP, TRA2A, TRAF3, TRAF3IP2, TRAM1L1, TRAP1, TRAPPC2, TRIM24, TRIM25, TRIM63, TRIM72, TRIOBP, TRIP10, TRMT10C, TRMT6, TRMT61B, TRMU, TRNT1, TRPM7, TRPM8, TRPV5, TSC22D3, TSGA13, TSHZ2, TSLIG2, TSLP, TSPAN10, TSPYL4, TSSK2, TTBK2, TTC14, TTPAL, TUBB1, TUBB2B, TUBE1, TUG1, TUNAR, TUT7, TXLNG, TXNDC9, TXNIP, TYSND1, U2AF1L4, UBA6, UBAC2, UBALD2, UBASH3B, UBE2B, UBE2V2, UBE3B, UBE3C, UBIAD1, UBLCP1, UBR2, UBXN8, UCK1, UCMA, UHMK1, ULK4, UNC13A, UNC5B, UPB1, UPF3A, USF3, USP45, USP7, UTP15, UTP23, UTP25, UTP3, VAPA, VASH2, VCF1, VDR, VMA21, VPS13A, VPS35L, VPS8, VSTM1, VSTM2A, VSTM4, WAPL, WBP4, WDR20, WDR35, WDR37, WDR59, WDR74, WDR88, WDR89, WFIKKN2, WHAMM, WHR1, WIPF1, WNK1, WNT4, WWC1, WWOX, WWTR1, XKR6, XPNPEP3, XPO1, XRRA1, XYLT1, YAF2, YIF1B, YIPF4, YIPF6, YPEL4, ZBTB20, ZBTB7C, ZC3H10, ZC3H15, ZC3H6, ZC3HAV1L, ZCCHC2, ZCCHC24, ZCCHC3, ZDHHC21, ZDHHC24, ZEB1, ZEB2, ZFHX3, ZFP36L1, ZFP82, ZFPM1, ZFTA, ZFYVE19, ZHX1, ZMYND15, ZNF12, ZNF160, ZNF189, ZNF197, ZNF207, ZNF234, ZNF251, ZNF253, ZNF257, ZNF276, ZNF30, ZNF302, ZNF322, ZNF326, ZNF347, ZNF365, ZNF385C, ZNF397, ZNF414, ZNF441, ZNF45, ZNF460, ZNF496, ZNF501, ZNF502, ZNF536, ZNF544, ZNF549, ZNF551, ZNF565, ZNF567, ZNF568, ZNF585B, ZNF587, ZNF587B, ZNF589, ZNF594, ZNF597, ZNF611, ZNF614, ZNF652, ZNF654, ZNF664, ZNF675, ZNF681, ZNF684, ZNF688, ZNF696, ZNF70, ZNF708, ZNF721, ZNF736, ZNF764, ZNF765, ZNF776, ZNF777, ZNF783, ZNF791, ZNF814, ZNF850, ZNF865, ZNF90, ZNF91, ZNHIT6, ZNRF4, ZRSR2, ZSCAN21, ZSCAN29, ZXDC, ZZZ3

Column: 12866_2018_Article_1187.nxml--Gene
Caption: that all hub genes, except for OPRM1 were differentially expressed (P < 0.05, Table **4**)  Relative expression level of 12 hub genes in Talaromyces marneffei infected BEAS-2B cellsCTSSNOTCH4IL8CREB1TCF3SERPINA1PTGER3RGS4MPP6FGFR1NSUN3OPRM1
Genes (11): CREB1, CTSS, CXCL8, FGFR1, NOTCH4, NSUN3, OPRM1, PTGER3, RGS4, SERPINA1, TCF3

Column: 12866_2018_1187_MOESM2_ESM.xlsx-Additional_file_2-Unnamed_4
Caption: The mRNA expression profile datasets GSE3397 (Additional file 1), GSE680**2**  The GSE6802 mRNA expression profile dataset. 1241 DEGs between normal and infected airway epithelial cells were identified. (XLSX 101 kb)
Genes (1145): AANAT, AASDHPPT, ABCC8, ABHD11, ABRAXAS2, ABT1, ABTB2, ACHE, ACKR4, ACOT13, ACOX3, ACP1, ACTR5, ADAM10, ADAM19, ADAM20, ADAM22, ADAMTS5, ADCY6, ADGRB1, ADGRF5, ADH5, AFF2, AGA, AGBL2, AGK, AGMAT, AGPAT2, AGRP, AHNAK, AIMP1, AK2, AKAP12, AKAP5, AKR1C1, ALAD, ALDH18A1, ALDH1B1, ALDH3A2, ALDH5A1, ALG13, ALG9, ALPK3, ALX4, ANAPC15, ANAPC5, ANGEL2, ANGPTL2, ANGPTL7, ANKRD10, ANKRD28, ANKRD40CL, ANP32A, AP1M2, AP4S1, APBB2, APOA2, APOE, APPBP2, APTX, AQP3, AQP6, AQR, ARFGAP2, ARHGEF26, ARHGEF40, ARID3B, ARL1, ARMCX5, ARPC1A, ARPC4, ARPC5, ARRB1, ARTN, ASB8, ASCC2, ATAD5, ATF7IP, ATG12, ATG5, ATMIN, ATOSB, ATP5MJ, ATP6AP2, ATP6V0A2, ATPAF2, ATRX, ATXN3, ATXN7L1, ATXN7L3B, AVEN, B3GALNT1, B3GALT2, B4GALT5, B4GALT6, B9D1, BACH2, BAG2, BAHD1, BAIAP2, BASP1, BCCIP, BCLAF1, BDKRB1, BHLHE41, BICD1, BIN2, BIRC3, BPY2, BUD31, C1orf50, C2CD3, C2orf42, C3, C4BPB, C5, C6orf120, C9orf78, CACNB1, CALCA, CALD1, CAMK1D, CAMK2A, CARD10, CASP10, CASP4, CASP8, CATSPERZ, CC2D1A, CCDC15, CCDC28B, CCDC51, CCDC85B, CCDC88A, CCDC90B, CCL13, CCL19, CCL2, CCL20, CCNA2, CCZ1, CD1D, CD24, CD300A, CD36, CD83, CDC14B, CDC25B, CDC25C, CDC40, CDC42, CDC5L, CDH11, CDH8, CDK4, CDKL5, CDKN3, CDON, CDS1, CDS2, CELA3A, CENPN, CEP43, CEP63, CEP68, CHAC1, CHCHD7, CHMP1B, CHMP5, CHMP6, CHRNA4, CHRNB3, CIAO1, CINP, CIRBP, CLCA2, CLCN7, CLDN3, CLDN8, CLEC1B, CLN6, CLPB, CLTA, CMC4, CNN2, CNNM1, CNTFR, COA1, COA4, COA7, COG2, COIL, COL3A1, COL5A3, COL7A1, COMMD10, COPS2, COQ2, COQ7, CORO2A, COX11, CPSF6, CPT1A, CPT2, CREB1, CREB3L1, CREB3L2, CREM, CSF1, CSF2, CSHL1, CSNK1G1, CSNK2A1, CSPP1, CSTA, CSTF2, CTBP2, CTDP1, CTDSPL, CTSS, CUL3, CUL4B, CUL5, CUL7, CXCL1, CXCL2, CXCL3, CXCL8, CXCR5, CYB561, CYP1A1, CYP20A1, CYP2D6, CYP2U1, CYP46A1, CYP4F3, CYP7A1, CYREN, DBT, DCAF11, DCAF7, DCAKD, DCLK1, DCPS, DCTN2, DCTN5, DDC, DDX17, DDX19A, DDX24, DDX49, DDX6, DELE1, DENND3, DENND5A, DEPDC1, DEPP1, DERL2, DET1, DEXI, DHODH, DHRS9, DHX30, DHX9, DIDO1, DIMT1, DIPK1A, DLG3, DLX2, DMAC2L, DMD, DMWD, DNAH6, DNAJB12, DNMBP, DOLK, DOP1B, DPP3, DPY19L4, DRG2, DSPP, DST, DTYMK, DUS4L, DUSP12, DUSP4, DZANK1, EBAG9, ECD, ECI1, ECI2, EDAR, EDRF1, EEF1E1, EFNA1, EFNB3, EHBP1, EID1, EIF1, EIF3F, EIF4EBP2, EIF5A2, EIPR1, ELAPOR1, ELF3, ELF4, ELF5, ELOVL6, ELP3, ELP5, EMC1, EMP1, ENDOD1, ENDOG, ENOSF1, EPHX2, EPOR, EPS15L1, ERCC1, ERCC2, ERH, ERI2, ERLIN2, ESM1, ETF1, EVA1B, EXOSC2, EXOSC4, EZR, F2RL1, FAABTP, FADS3, FAF2, FAIM2, FAM114A2, FAM149A, FAM53C, FANCE, FBXL2, FBXL4, FBXO11, FBXO22, FBXW2, FCAR, FCF1, FDX1, FERMT1, FETUB, FEZ2, FGD2, FGF2, FGFR1, FGFR2, FGFR3, FHL1, FICD, FKBP5, FKRP, FLCN, FOSL1, FOXE1, FOXO3, FRMD4A, FUS, FXN, FXR1, FZD2, G0S2, GABBR2, GABPA, GABPB1, GABRQ, GALC, GART, GATAD1, GBP1, GBP2, GCFC2, GCH1, GCLM, GCNT1, GEMIN2, GEMIN6, GFER, GFPT2, GGA2, GIMAP5, GIN1, GLRX2, GLS, GM2A, GMDS, GMPS, GNAI3, GNAZ, GNB5, GNLY, GNRH2, GOSR2, GPM6B, GPR37L1, GPRASP1, GPRASP3, GRB10, GRB7, GREM1, GSPT2, GTF3A, GTF3C2, GTPBP8, GUK1, GYG2, H1-3, HACD1, HACL2, HADHA, HAMP, HAUS7, HBS1L, HCFC2, HCRTR2, HDDC2, HDHD5, HEATR6, HEBP2, HEMK2, HES2, HHAT, HHIPL2, HIF1AN, HILPDA, HIVEP2, HKDC1, HLA-E, HMGB3, HNF4A, HOMER3, HOXA6, HPF1, HPS1, HPSE, HRH1, HSPA12A, HTR7, HYAL4, HYI, ICA1, ICAM1, IDE, IDS, IER3, IFRD2, IFT56, IFT70A, IGH, IL11, IL13RA1, IL17A, IL32, IL33R, IL5RA, IL6, IL6ST, ING2, INPP5B, INPP5F, INTS12, INTS9, IQCE, IQSEC2, IRAK4, IRF1, IRF9, ITGA2B, ITGAE, ITGAX, ITGBL1, IVD, JARID2, KAT5, KCNG1, KCNJ3, KCNMA1, KCNQ4, KCTD20, KDELR3, KDM4A, KDSR, KHDC4, KIAA0040, KIF15, KIF22, KIF3C, KLF12, KLF4, KLF9, KLHL12, KLHL20, KLHL7, KLK2, KNL1, KNOP1, KPNA3, KRT9, KSR1, LAMTOR3, LANCL1, LANCL2, LARS2, LCMT2, LCP2, LDB3, LDLRAD4, LEPROTL1, LGALS8, LGALSL, LHX6, LIF, LIG3, LIPG, LIPT1, LMBR1L, LPAR1, LPIN1, LRFN3, LRRC1, LRRC14, LRRC17, LRRC8D, LRRFIP1, LSM12, LY6G5C, LYSET, M6PR, MADD, MAFG, MAGI1, MALT1, MAP1A, MAP1LC3B, MAP2K7, MAP3K14, MAP3K5, MAP3K9, MAP4, MAP7D3, MAPK10, MAPK14, MAPK1IP1L, MAPK9, MAPKAPK5, MAPRE2, MARK2, MASP2, MBP, MCFD2, MDM2, ME2, ME3, MEA1, MECOM, MECR, MED16, MED28, MET, METRN, METTL13, MFAP5, MFN1, MICALL1, MLH3, MLLT11, MLST8, MLX, MLXIP, MLYCD, MMACHC, MMP12, MMP3, MNAT1, MOB1A, MOB3B, MOS, MPZL1, MR1, MRM2, MRPL23, MRPL35, MRPL46, MRPL49, MRPS11, MRPS12, MRPS14, MRPS16, MRPS17, MRPS18A, MRPS28, MRPS31, MT3, MTA2, MTAP, MTFR1, MTG1, MTMR12, MTRR, MTX2, MUC5B, MX2, MYH10, MYH11, MYH3, MYO1E, MYO5A, MYOM2, MZT2B, N4BP2L1, NACA, NAGA, NAMPT, NBL1, NCBP2, NCKAP1L, NCOA2, NCR1, NDEL1, NDST4, NDUFA6, NDUFAF1, NDUFAF3, NDUFAF4, NDUFB3, NDUFS1, NEDD4L, NEDD8, NEK1, NEUROD6, NF2, NFE2L2, NFKB1, NFKBIA, NFU1, NFX1, NFYA, NFYB, NFYC, NHERF4, NID2, NINL, NKX3-1, NLE1, NME4, NME6, NME7, NMT1, NOD1, NOL12, NOLC1, NOTCH2, NOTCH4, NOVA2, NOX1, NPM3, NPR3, NPVF, NR2C2, NR3C1, NRF1, NRP1, NRXN1, NSDHL, NSL1, NSUN3, NUBP1, NUDT13, NUDT21, NUFIP1, NUP210, NUP50, NVL, NXN, NYNRIN, ODAM, OGA, OGFOD2, OIP5, OLFML1, OLFML2A, OLR1, OPRM1, OPTN, OR1A2, OR2J2, OSGEPL1, OXTR, P2RX6, P2RY4, P3H4, PAEP, PAICS, PALMD, PAM16, PANK3, PAOX, PAPSS1, PAPSS2, PCIF1, PCLO, PCNX4, PCP4, PCTP, PCYT1A, PDCD1LG2, PDCD6, PDCL, PDE1C, PDE4DIP, PDGFC, PDHB, PDK3, PDLIM5, PDS5A, PDSS1, PDX1, PDZK1, PEX1, PEX10, PEX13, PEX3, PEX5L, PGF, PGGT1B, PHACTR4, PHF3, PHKA2, PHLDA1, PHLDB1, PI3, PIAS2, PIAS3, PIGH, PIGP, PIGV, PIK3R1, PILRA, PIMREG, PKLR, PKNOX1, PLA2G4C, PLAC8, PLAUR, PLCB3, PLCB4, PLCH2, PLGRKT, PLPP1, PLPP2, PLXNA2, PML, PNO1, PNPLA6, POLL, POLQ, POLR1E, POLR2A, POLR2C, POLR2I, POLR3C, POM121L2, POP7, PPARD, PPCDC, PPCS, PPP2R3A, PPP2R3C, PPP2R5C, PPP5C, PRB1, PRDM2, PRDX3, PRKAG2, PRKD1, PRKD2, PRKX, PRM1, PRM2, PRMT7, PRPF31, PRPF6, PRPS1, PRPSAP2, PRR14L, PRR5L, PRRC1, PRRG4, PSMC3, PSMD9, PSMG1, PTGER3, PTGES, PTP4A1, PTPN21, PTPN4, PTPN6, PTPRT, PTX3, PUDP, PUF60, PUM3, PWP1, PYCARD, PYCR3, R3HCC1, R3HCC1L, RAB11FIP4, RAB1A, RAB3GAP1, RAD51C, RAD51D, RAD52, RALGDS, RAMP2, RARB, RARS2, RASA3, RASAL2, RASL10A, RBBP9, RBM4B, RBPJL, RCAN1, RCAN2, RCHY1, RDH11, RDH8, REG1B, REL, REPS2, RGS10, RGS12, RGS4, RGS6, RGS7, RHOC, RIDA, RIOX2, RIPK4, RIPOR2, RITA1, RNASE3, RNF121, RNF13, RNF14, RNF141, RNF146, RNF24, RNGTT, RORB, RPIA, RPL39L, RPP40, RPS6KA2, RPS6KB1, RPUSD2, RRAS2, RREB1, RRP15, RRP7A, RSRC1, RSRP1, RTCB, RUBCNL, RUFY3, RUNX1T1, RUNX3, SAR1A, SARDH, SART1, SAT1, SBNO2, SCFD1, SCLY, SCN3A, SCN3B, SCN8A, SDS, SEC22A, SEC62, SEL1L3, SEMA4G, SEMA5A, SEMA6B, SEPHS1, SERINC3, SERPINA1, SERPINA3, SEZ6L, SF1, SF3B1, SFMBT1, SFRP1, SFTPB, SGSM3, SH2D2A, SHISAL1, SIGIRR, SIGLEC9, SIKE1, SKP2, SLC12A2, SLC12A7, SLC12A8, SLC16A10, SLC17A7, SLC22A8, SLC23A2, SLC25A11, SLC25A15, SLC25A16, SLC25A30, SLC29A1, SLC31A1, SLC34A1, SLC35D1, SLC35E1, SLC38A2, SLC39A4, SLC39A9, SLC43A3, SLC52A1, SLC66A2, SLC67A2, SLC68A1, SLC6A12, SLC7A5, SLC7A6, SLC7A8, SLC9A7, SLF2, SMAD3, SMAD5, SMARCE1, SMIM8, SMOX, SMUG1, SNAPC5, SNCA, SNCAIP, SNRNP40, SNX1, SNX15, SOCS1, SORBS1, SOX17, SPAG5, SPART, SPDL1, SPOUT1, SPRY4, SPTLC2, SQSTM1, SRSF10, SRSF3, SRSF7, SRY, SSNA1, SSPN, SSX2IP, ST3GAL5, ST3GAL6, ST7L, STAM2, STAT3, STAT5B, STC2, STRN, SUGP1, SYN2, SZRD1, TAAR5, TACO1, TADA2A, TAF15, TAF6L, TARBP2, TBC1D2, TBR1, TBX10, TCF3, TDO2, TDRD3, TEAD4, TET1, TEX14, TEX261, TEX264, TEX30, TFAM, TFAP2A, TFAP2C, TFB1M, TFCP2, TFDP2, TGFBR3, TGFBRAP1, TGM4, TGM5, THADA, THY1, TIMM10B, TIMM22, TIMM8A, TIMM9, TINAGL1, TIPARP, TIPIN, TJP2, TLE3, TLR6, TM4SF1, TMEM126B, TMEM168, TMEM223, TMEM242, TMEM248, TMEM50B, TMPO, TMPRSS11D, TMX4, TNFAIP2, TNFAIP3, TNFAIP6, TNFAIP8, TNFRSF10B, TNFRSF10D, TNFRSF12A, TNFRSF25, TNS1, TOMM22, TOR3A, TOX, TPBG, TPM2, TPMT, TPO, TPRA1, TRA2B, TRAPPC3, TRAPPC9, TRDMT1, TRIB2, TRIM23, TRIM33, TRIP11, TRPC3, TSC22D1, TSEN2, TSPAN3, TSPAN5, TSPYL2, TSSC4, TTC22, TTC28, TTLL4, TXNIP, TYW1, UBE2D2, UBE2G1, UBE2N, UBE2Q1, UBE2S, UBXN8, UGCG, UGT2B15, ULK4, UMPS, USP10, USP4, UTY, UXT, VAMP5, VASH1, VCL, VDR, VTI1B, VWA8, WARS2, WBP4, WDR25, WDR3, WDR41, WDR59, WDR5B, WDR7, WHRN, WIF1, WNK1, WNT2B, WNT5B, WRAP73, XCL1, XPA, XRCC4, YBX2, ZAP70, ZBED2, ZC3H14, ZC3H7B, ZDHHC17, ZDHHC3, ZFHX2, ZFP64, ZFPL1, ZFR, ZFYVE21, ZGPAT, ZKSCAN7, ZMYM2, ZMYM6, ZNF14, ZNF143, ZNF148, ZNF16, ZNF174, ZNF207, ZNF215, ZNF22, ZNF234, ZNF267, ZNF268, ZNF287, ZNF3, ZNF324, ZNF343, ZNF407, ZNF41, ZNF440, ZNF451, ZNF557, ZNF571, ZNF576, ZNF668, ZNF688, ZNF706, ZNF747, ZNRD2
